Paper: PMC11591408
Source: Rummagene, which extracts columns of genes from supplementary tables. Genes are given as human symbols even where the study used another organism, and not in the table's order.

Column: JNC-168-3853.nxml-TABLE_1-Gene
Genes (9): CACNA1E, CACNA2D1, CACNA1I, CACNA1B, CACNA1C, CACNA2D2, CACNA1G, CACNA1A, CACNA1D
